Gene lists read by software from the paper's tables and supplementary files (Rummagene). Names were converted to human gene symbols, whatever the organism studied; row order is not kept.

Genes (16): AKT2 KRAS AKT3 CCNE1 RB1 PTEN NF1 MECOM CCND3 MYC CDKN2A CCND2 CDKN2B AKT1 CCND1 PIK3CA
Column: 41467_2023_39867_MOESM1_ESM.pdf-5-Gene_name; 41467_2023_39867_MOESM1_ESM.pdf-5-ensembl
Caption: 2017 from 14 UK centres. Clinical characteristics are summarised in Table 1 and Tables **S1**  Supplementary Information

Genes (18): PALB2 PTEN FANCM RB1 BRIP1 TP53 BRCA2 NF1 CDK12 BARD1 EGFR PIK3CA NRAS BRCA1 KRAS RAD51D RAD51C RAD51B
Column: 41467_2023_39867_MOESM6_ESM.txt--SYMBOL
Caption: mutation rate for all. Somatic sequencing on samples from 264 patients identified a pathogenic TP5**3**  Supplementary Dataset 3

Genes (24): BRCA2 FANCM BRCA1 RAD51B PARP2 RB1 BRIP1 TP53 EGFR RAD51D BRAF PALB2 CTNNB1 NF1 APTX APLF PIK3CA PPM1D KRAS RAD51C PTEN BARD1 NRAS CDK12
Column: 41467_2023_39867_MOESM8_ESM.txt--gene_id
Caption: amplicon panels contained the following genes: Panel 1 (PIK3CA, EGFR, BRAF, PTEN, KRAS and TP**5**)  Supplementary Dataset 5

Paper: PMC10359414
